Source: Rummagene, which extracts columns of genes from supplementary tables. Genes are given as human symbols even where the study used another organism, and not in the table's order.

Genes (11): DBT LIPT1 GLS CDKN2A PDHA1 NFE2L2 DLAT DLD FDX1 PDHB MTF1
Column: 13075_2024_3328_MOESM1_ESM.docx-0-CRG

Genes (62): NFE2L2 SLC25A28 DAZAP1 TNFAIP3 GCLC CYB5R1 MTF1 ULK1 PTGS2 TBK1 CD44 FZD7 ATF3 RNF113A MTDH CDKN1A SREBF2 HIF1A KDM6B HSPA5 PGRMC1 ATF2 ZFP36 NDRG1 AMN SOCS1 DLD GABARAPL2 EMC2 ALDH3A2 HMOX1 BRD2 CDKN2A CHMP5 OSBPL9 PARP6 IL1B HMGB1 EGFR MEF2C SNX5 FURIN RELA ATG5 SLC39A14 RB1 TFRC RBMS1 SCP2 BRD4 IL6 ATG16L1 CDO1 LYRM1 PARK7 PEX2 ETV4 DDR2 GSTZ1 TTPA SMAD7 GLRX5
Column: 13075_2024_3328_MOESM1_ESM.docx-0-FRG

Genes (39): CDKN1A DAZAP1 PGRMC1 SLC25A28 NDRG1 TBK1 ATG16L1 PARK7 GSTZ1 BRD2 DDR2 ALDH3A2 PTGS2 GABARAPL2 RBMS1 IL1B HSPA5 ATF3 MTDH IL6 MEF2C PARP6 FZD7 RELA SOCS1 FURIN SCP2 PEX2 ULK1 TFRC EGFR ZFP36 BRD4 SNX5 CDKN2A SLC39A14 CYB5R1 TNFAIP3 GLRX5
Column: 13075_2024_3328_MOESM1_ESM.docx-1-Gene

Genes (43): TOP2A PPP1R14A MARCO SFRP4 FCER1A RGS5 KLRB1 UBE2C CTSG C1QB DEFB1 PRELP CENPF CCL5 SFRP2 DGKI CALCRL C1QC ACTA2 MYH11 COXFA4L2 ACKR1 PRG4 IGFBP6 POLR1F PCLAF CXCL12 C1QA IGFBP4 PLVAP CD2 SCG2 SLC18A2 EMCN CPA3 RSPO3 TK1 IGF1 RNASE1 TIMP3 RGS13 HTRA1 SELE
Column: 13075_2024_3328_MOESM1_ESM.docx-4-Unnamed_0

Genes (69): EFEMP1 HLA-DQB1 CXCL12 C1QA CTSG PPP1R14A LUM DCN MFAP5 COL6A1 PRELP PCLAF CCL5 C1QB RGS13 EMCN MYH11 SELE C1QC COL1A1 CD2 SPARC CD52 DEFB1 CD69 SFRP4 SLC18A2 RNASE1 ACKR1 COL3A1 TINAGL1 CRTAC1 PLVAP HTRA1 KLRB1 IL7R APOE RGS5 SFRP2 MGP STEAP4 FCER1A CDO1 IGF1 MARCO CALCRL IGFBP4 CENPF HLA-DPA1 UBE2C OGN POLR1F ACTA2 INHBA IGFBP6 TK1 SCG2 CLU HLA-DQA1 PRG4 FAM180B HLA-DRB1 TOP2A CPA3 TNFAIP6 DGKI TIMP3 COXFA4L2 RSPO3
Column: 13075_2024_3328_MOESM1_ESM.docx-4-gene

Paper: PMC11089679
